Paper: PMC12386118
Source: Rummagene, which extracts columns of genes from supplementary tables. Genes are given as human symbols even where the study used another organism, and not in the table's order.

Column: genes-16-00936.nxml-Table_1-Sample
Genes (5): F2 F3 KRT1 KRT3 PLEKHM1
